Paper: PMC11547227
Gene lists read by software from the paper's tables and supplementary files (Rummagene). Names were converted to human gene symbols, whatever the organism studied; row order is not kept.

Column: MOL2-18-2668-s001.docx-0-gene
Genes (6): BRCA1, BRCA2, NF1, PALB2, RAD51D, TP53
